Paper: PMC5415789 (part 1 of 2)
Gene lists read by software from the paper's tables and supplementary files (Rummagene). Names were converted to human gene symbols, whatever the organism studied; row order is not kept.

Column: 11658_2016_22_MOESM6_ESM.xls-Sheet1-Target_Gene; 11658_2016_22_MOESM7_ESM.xls-correltion_of_ceRNA_network-Target_Gene
Caption: To establish the lncRNA–miRNA–mRNA (ceRNA) network, Targetscan **6**  Relationship between miRNAs and experiment validated genes. (XLS 1416 kb)
Genes (2249): NEDD4L, CARD19, ATL3, PCLAF, EXOC5, PPDPF, PACC1, IQGAP1, PRPS1, PON2, AK2, MFF, GOLPH3L, WDR18, SLC7A7, MYL6, HM13, BIRC3, CSRP1, NDUFA5, RPL31, YES1, SPC25, DDX23, FTH1, PCK2, NUDCD3, PTK7, PLA2G12A, OLR1, TVP23B, ABHD17C, RBM4, SGMS1, CRIP2, ITGB4, ACTG1, YBX3, EIF4G2, TPRKB, FNDC3A, BEX3, MDK, PVR, YIF1A, TSC22D3, ITGA3, EPHB2, CKS2, EIF3B, PSMD12, SRP9, NEDD4, LACTB2, JUP, ACSL4, MRPL51, COPA, TXNIP, PCYOX1, OCIAD2, ORMDL3, RAB3GAP1, XPO1, NIP7, GGA2, MAT2B, ZNF394, ILF3, GUF1, S100P, RIMKLB, TMEM248, TNFSF15, ORC4, KRT5, CA5B, GRB2, RHOBTB3, STK40, AURKB, HEXB, HNRNPA2B1, PPP4R3A, BOLA2B, GRINA, TRPV6, MCM4, RBM4B, SLF1, TMEM126A, NMD3, CLN8, KIFC3, TUBA1B, PRXL2C, CXCR4, CEP152, GPR75-ASB3, CASC3, SMAD1, NELFCD, NEURL1B, FNDC3B, HSPB7, MFSD12, RTKN, ITGB1, CAD, TMEM254, BAX, DMD, PSAP, ZBTB25, LIMS1, PTCD3, ITGB5, CCT7, WNT10B, CCNL2, LDHA, PARK7, LOXL2, CCNDBP1, HBEGF, SLFN5, BACH1, SH3BGRL2, H2BC5, SDHD, HYAL1, FN1, GRB7, PRR7, SRSF9, SDHAF3, NPM3, OAZ2, THOC5, SUMO3, MGST3, PTPN1, SLC30A7, ALDH2, NCAPG, DAZAP1, SIKE1, POLR2L, ZFAND3, MTFP1, PPP1R7, TUFM, SDE2, CTSD, HNRNPDL, RAB8B, RCC1L, RHOB, WRAP73, PTGER4, IL1A, TMEM135, AMDHD2, SERTAD3, MYH9, ATP1A1, SDHB, EXOC6B, G3BP2, NUP35, MSH6, GLYR1, DSG2, TACC1, RAD51, MRPL22, MRPL18, WNT7A, UQCRB, LRRC8D, FSCN1, REEP4, GNL3, SMPDL3B, ZNF85, PDCD6IP, LINS1, MEF2D, AAMP, RPL36, HAUS1, CYB561A3, HIF1A, ACTL6A, CAT, IDS, LSG1, CNOT4, GPR107, OXR1, PSMG1, FLAD1, RPLP0, EDEM1, SREBF1, MBNL2, RAD54L, WASHC4, GTF2E1, PICALM, MED11, SLC35A1, DEXI, NFKBIA, TRAP1, HK1, NAMPT, MAP7, RPL24, NETO2, AMMECR1, SGPL1, PGD, PFDN6, ATP5F1C, RPL27, IFRD1, ATP5MK, TOM1L1, CYB5R3, ZDHHC18, LPCAT3, POR, SNRPE, ELK1, CRADD, TNFRSF12A, TSPAN1, IL7R, TRIM2, WAC, RAF1, CUX1, ZNF276, CLDN1, STAU1, ZMYM1, DMTF1, OMA1, CA2, DNM2, RHEB, ARL4C, GALNT2, GALNT3, ELP2, DCUN1D1, NHERF1, LAMTOR3, PPP1R26, MORN4, UBD, PRELID3B, RRAS2, RPL8, SCOC, HECTD1, ZCRB1, FAS, WDR19, IFI16, AFAP1, CUL2, ZC3HAV1, PIGU, SLC25A39, RSL1D1, CCT3, UBC, NREP, TMEM208, ZBTB38, FRS2, HAGH, CSK, LTN1, STRN, UBXN4, GSS, SERPINB5, LIMA1, PRKAR1A, TIMM9, C19orf53, GYG1, PHLDB2, DUT, CBFB, HIPK1, API5, MTHFD2, SRRT, HNRNPC, MTMR14, RAB34, CTNNBL1, COG5, GPNMB, GAPDH, ZNHIT1, H2BC21, POLR2F, GJA5, UTP3, C1GALT1C1, MYZAP, MARCKSL1, BCAM, MAT2A, CARD14, TSKU, MIB2, TMEM184C, AMOTL2, NDUFAF1, PAK1, TTC22, BUD31, AIFM1, DNM1L, GHITM, TST, ERI2, CCNY, KPNA6, B4GALT2, BSG, SLC66A2, ZWINT, CDKN1A, SIGMAR1, UGP2, RNF123, UBE3C, ZNF136, KMT5B, CTBP1, STARD7, UBE2S, GNAS, KPNA4, TNFAIP8, EIF4A2, SMARCD2, MAFG, DDX41, POP4, HMGN2, SPECC1L, RNF121, RPS13, ELP3, TIMP2, TWSG1, KCNN4, FADS3, SCRN1, XK, NAA35, TPT1, VPS41, VDAC2, FOLR1, USF1, TMEM43, SAMD9, CTTN, HMBS, IP6K2, MTCH2, UBE2H, SNRPN, TDRD3, CD82, SLC25A22, TMEM214, DPAGT1, SERPINE2, CA9, ELOB, MAP3K7, NCOA7, KDM5C, RNF181, TNKS, GID8, TAF1D, IDH3B, RPS16, PPP2CA, FKBP10, SAMD4B, NT5C3A, RPS28, DYNC2LI1, STMN1, DHX35, CEPT1, RAD23B, COX5A, CKAP5, AKT1, RNASEH2B, SLCO4A1, FDFT1, CKS1B, SCD, CNOT2, CDK9, XRN1, POLA1, EIF2B4, PAPSS1, TANGO2, LANCL1, TNFSF10, RPS5, COMMD9, PABPC1, UHRF1, UQCR11, TMEM109, SNRPD3, SAMTOR, HSD17B10, SNX5, MALSU1, TIMM29, MYC, KLF3, RPS15A, PSME4, TAOK1, HEG1, TRAPPC6A, RBX1, RPL13A, POLR2H, TALDO1, EXOSC6, FLNB, INCENP, ZMYND8, ETFA, DYNLL1, PAICS, WDR74, ZNF346, NRDC, UQCRC2, NXN, OTUB1, TSFM, ANAPC13, MRPL37, CCT6A, STXBP2, POLR1C, TMUB1, PREB, SLC1A5, CTH, TRIOBP, UQCRQ, PDXK, CMTM3, ETNK1, PNKD, HMMR, ARK2N, ETV3, AFG2A, NFKB2, SMPD4, EEF1E1, LONP1, BMP2, GET3, PDCD4, ERAP1, OGT, CXCL2, SRPK2, TNKS2, ATP5F1A, RPL11, PA2G4, RBBP4, YBX1, MAP2K2, CDH1, NOL11, UROD, STAT6, DDX5, ACAA1, ULBP2, HYOU1, CAVIN1, DRAM1, VTI1B, TMEM41A, POLD2, SNX24, OAT, PHB1, RPL35A, WDR41, DEMA1, DYRK2, ACTN4, DUSP14, P4HB, NUP50, CDK8, HNRNPL, ARHGEF1, CLPP, DYNLT3, SEC62, PDLIM5, SREBF2, CS, GTF2A2, RCAN1, CLDN12, HMGB1, PTGFRN, RBM39, NPTN, HSPA14, PMPCA, TNPO1, ZNF410, NADK, TYMS, UHMK1, BAZ1B, TIA1, GANAB, TES, GLP2R, MTRF1, RBPMS, S100A8, ZNHIT2, RALGAPB, TARS1, BCL10, TGFA, S100PBP, IGF2BP2, INTS4, INPP5K, ATG16L1, EI24, TKFC, TBL2, OSTF1, UBE2G1, ANKRD9, RSF1, CYP24A1, RPS24, SLC35D2, NCOA3, NELFE, SCAMP2, TMEM167A, GNAQ, PIM3, CAMTA2, MCM7, ATP5MC1, HSPA1A, TIMM17B, ZBTB7B, NDUFA9, NCBP2, EFCAB14, EIF4G1, IMPA1, C6orf62, GET1, TSR1, CARS1, FZD4, ALDH6A1, MEN1, AP3S1, TSG101, EPAS1, RNPS1, CHMP4B, ZMPSTE24, H4C5, HMOX1, UHRF2, DDHD2, TSLIG3A, NT5E, FARSA, HINT1, BCL2L2, NFKB1, C1RL, CITED2, TMA16, EED, MATR3, TRAF4, IFIH1, CORO1C, CTDSP2, OTUD7B, KCTD9, GFM2, DHX36, LARS1, OCRL, SNU13, ZNF468, GFUS, UMPS, CBY1, EIF5, NIBAN2, PHC3, KPNA3, ATF7IP2, ATP2B4, ETF1, TRIB1, ASPH, YWHAH, AIDA, PIM1, PRSS21, RPL12, EIF3G, PDK4, SPRTN, ISOC2, CENPV, FOS, ITPRID2, NF2, DVL3, TCEA3, SLC39A11, RPS23, MRPS23, TIPRL, TBCB, E2F5, ACBD5, UNKL, CCDC32, P3H2, RPS9, SKA3, PSMD2, CMSS1, CPSF6, OSBPL2, PLAC8, TBC1D4, MELTF, CDC20, GGPS1, GSTK1, LBR, THUMPD1, H2AC12, PSMB3, RIMOC1, NHP2, GSTO2, IQCB1, GORASP2, F11R, NDUFS7, CPSF1, MRPL10, KDSR, DHX16, C11orf24, MYBBP1A, RUSF1, UNC93B1, SYF2, STC2, INF2, VASN, SPOUT1, RAD21, TNS3, UBTF, TBC1D10B, ILRUN, YARS1, ACBD3, STX7, YAP1, S100A9, SRP72, PPP2R2A, ZFP36L1, VMA22, TASOR, SEC11C, S100A2, LMAN2, TRIM44, LYPLA1, HSD3B1, CDC50B, LRATD2, RPL3, RACGAP1, SLC7A6, PALS1, LUC7L2, OXSR1, PSMC6, PLXNA1, XRCC6, METTL9, GFM1, PSPH, HOXA9, MB, ADPGK, PSMG3, ECT2, SMARCD1, PUS7, KRAS, ZNF185, CCN1, H3-3A, TMEM106B, ZNF81, UBE4B, SNX9, MORN2, USP19, IL6ST, BCL2L1, SNX12, NUP205, CHMP2A, COP1, CNBP, THBS1, SHMT2, STAG2, COQ10B, EEF1A1, H2BC15, BBX, KCTD5, NAE1, TRIM59, BTF3, PRRG4, RPL37A, PTPRJ, TSNAX, CTNNB1, RPL26, GALNT10, SPART, ATP6V0E1, MBNL1, CRTAP, PARP1, SUMO2, DEAF1, ATP5MJ, GPR137B, MRPS22, RND3, ATG5, PRSS22, PGAP6, SYNCRIP, GAK, HDLBP, MT1E, MKRN1, FYTTD1, PTPN4, ABHD12, OTUD1, SEL1L3, SCYL2, CHEK1, CRKL, EIF2S3, SH3BGRL, PLOD2, POLDIP3, CELF1, SERPINH1, RPSA2, RNF13, CPSF7, RNF144B, C8orf33, SART3, ANXA3, ATP5F1B, CARD10, TOR1AIP2, PRIM2, CDK17, SRP14, WDR12, HEXA, CAB39, KLHL12, SRPK1, ERBIN, VEGFB, EBP, PLXNB2, SYNE2, PAWR, PPCS, TMEM160, ANXA5, CPOX, SEC22A, YEATS2, GNB2, PODXL, ARF3, YIF1B, PDK1, MRGBP, LIX1L, TBPL1, CCDC57, HACD2, CEP19, EIF2B5, RPS7, CCNA2, CCDC59, GDE1, SLC47A1, PHF6, RSBN1L, CMC1, PARD6B, TMBIM6, RETREG3, CFL2, TMEM14A, LAPTM4B, COL15A1, DDOST, PFN2, REXO2, MICOS10, ERBB2, BRCA1, MED22, UBE2V1, SLC25A16, NDUFV3, SGK1, PSMB5, RPL18, MREG, SFT2D2, ANAPC16, STIM1, PLCB3, SBF1, UBE2D3, COASY, ANXA1, DHX38, RPSA, RPA3, KCTD2, DUSP10, BHLHE40, BZW2, MGST2, ATG9A, EIF4A1, TPM2, POLB, UBA2, AP2S1, EHD1, SNAP23, NRG4, EGLN3, PITPNM3, NCEH1, SLC25A25, HMGN1, NBR1, VAMP8, PTP4A1, HLA-E, PLS1, FKBP1A, CHCHD10, PLSCR1, XPO6, DNAJA2, HEATR3, LRRFIP2, ALDOA, ORC5, PRPF6, RPL7A, NCAPD2, MYO5C, DYNC1LI2, FAM168A, SENP5, EXOSC2, TSLIG1, SCAMP3, ERRFI1, PSMD11, MLF2, MACIR, ABCA3, SF3B3, MAPRE1, GABARAP, MCFD2, GLT8D1, ABCD1, SBNO2, CNOT9, GTF2H1, RAI14, EPHA2, UGGT1, MED19, EIF3D, ITGA5, OGDH, SOD2, SYNGR2, AMOTL1, SEH1L, SLC43A3, ESRRA, USP5, RASSF8, BRD4, BCL2L12, FGD6, TERF2IP, RALA, PPP2R1A, RCC1, LIG1, SLC38A2, TUBB6, SLC37A4, AKT3, CNIH1, FEM1C, SLC6A8, DNAJC7, TRABD, EGFR, STAT3, LIMCH1, PLEKHB2, PSMA6, CCDC80, PRMT5, CDC25B, EEF2, FANCD2, RNF11, STEEP1, ELOVL1, LETMD1, U2AF2, MED12, ITPRIPL2, CYRIB, ANXA8L1, RTL8A, SGSM2, CMC2, SRSF5, NDOR1, TP53I3, COA5, PFDN5, GTPBP1, TM9SF3, RAB2B, YIPF4, LAMTOR1, RNF40, CAPG, CTSB, PITPNB, TRAPPC11, HDHD5, ADM, CYTH1, HSPA13, MRPL17, R3HDM4, ENY2, CSNK1A1, IGF2BP3, ESRP1, CIAO2A, MIPEP, HOXA13, YIPF2, MORC3, EWSR1, ARPC1B, STAT2, ZNRD2, GCHFR, ADAM9, SLC25A6, QPRT, STIL, RPS27A, H2BC18, PLEKHA2, NUP54, NTN4, CEMIP2, CFLAR, RASA2, CMTM6, GSDME, LYAR, KRT18, TIAM1, NSD2, TFDP1, DAZAP2, FAF2, GMNN, ENSA, USP22, GCNT1, ZNF124, TMOD3, SACK1B, PTPA, INTS11, XPOT, DBNDD2, SAPCD2, MBOAT2, CRIM1, COMMD10, GSK3B, H1-3, PYGL, PALM2AKAP2, CEBPD, CD55, GPAA1, ANKRA2, NACA, UBP1, MAPKAPK5, DNAJC12, ATF3, KCNK1, N4BP1, TOE1, KLK6, ZC3H11A, CDC6, CHPF, SH3D19, LITAF, BASP1, ARL6IP1, COA6, PTMS, THYN1, ACTR2, APOO, DIDO1, SLC25A15, ZNF207, GABARAPL2, PLGRKT, DYNC1H1, IFNGR2, RNF20, SUPV3L1, PDCD10, RPS26, G6PD, SLIRP, NOC2L, EIF1AD, CTDSPL, ATP5MC3, MBD4, HMGB2, SLC11A2, CAV1, BCL7B, KLHL24, SDHAF2, ENTPD4, CCL5, LSM3, PTPN12, RASSF5, NMT1, BFAR, PCMT1, TRIM32, ANKIB1, SEMA3C, MXD1, BLOC1S5, TUBGCP3, CEP55, ZMAT2, DPY19L1, RPL14, SLC7A2, LDLR, VEGFA, TUBG1, IL32, RICTOR, USP7, NR3C1, PSME3, RELA, FAM107B, CDK6, IER3, MOB3C, POLR2G, ZFYVE16, UXT, TMED10, MXI1, RBBP7, RPL6, APOL2, GPBP1L1, POLQ, RPL9, ALPI, YIPF6, CDK2AP2, PTDSS2, BSPRY, AGO1, ASS1, THAP5, MSI2, CRTC3, DNAL4, TM4SF1, FIBP, PTK2B, CNEP1R1, TUBA1A, RIPK4, WASHC5, ACTR10, VPS8, ORC6, CARS2, ZNF766, B4GALT5, PTEN, SNX27, BATF, GPHRA, DCAF8, EIF4E2, EIF3I, SEC14L1, RPL30, H2AC8, BCAT1, GOSR1, ITFG1, MAGEA6, EIF6, UNC13D, COX10, CNOT7, PNPLA6, RPS8, PANX1, NOLC1, UBE2M, FTL, TINF2, BABAM1, GINS4, AP2B1, CFAP263, LAMC1, MRPS33, ITGA6, SLC25A36, RASEF, USP9X, DDX56, SCO2, SELENBP1, PFKP, USP54, TNIP1, DCTD, ATG4B, SPCS3, PIGS, FAABTP, RPRD1B, PEDS1-UBE2V1, SLC39A8, NPM1, PDF, ASNS, NUBP2, FHL2, RHOBTB1, RBM14, ZMIZ2, PABPN1, ARPC2, ARL2, AZIN1, PSMC4, CD46, GCNT2, RAB18, DDX50, CYSTM1, DDX54, RASA1, NVL, DSP, SETD3, EDEM3, VPS35L, EIF4EBP2, RASGEF1B, UBA6, C3, TFRC, FAU, KANSL3, MARCHF5, IGFBP4, KDM3B, DIP2A, LIF, PLRG1, FOXF2, RBM25, PPIL1, PDE3A, CBX6, MRS2, CDKN2A, NDUFS5, PABPC4, EIF2AK1, BAZ1A, ELF4, BLVRB, GADD45A, NPR1, TRIM28, FEM1B, RANBP1, GSR, EMC2, GSTO1, TXN2, LRRC42, SMAD5, MSH5, HDAC2, XRCC3, LY6E, STAC, RPP38, NUP37, LAMTOR4, PEX3, DDX17, SMCHD1, SLC7A1, HSPA5, TRIM21, NEK2, ACYP1, MNAT1, MICU2, EIF4E, SENP2, ASPSCR1, MOB3B, ETS1, COA1, FAR1, AKAP10, DDX18, VAPA, MANEAL, LMO7, DTX4, NLK, CLSTN3, PIGN, TPI1, ATP6V1A, FBN1, HUS1, SP100, ARMH4, TMEM45A, TBC1D7, AKIP1, MAP4K2, MLLT6, PRNP, SERINC1, PHF23, AHSA1, SNX15, TMEM184B, HSD17B12, ARL8A, SEC22C, GATA6, CREB3L2, UTP6, SFT2D1, RANGAP1, TM7SF3, MMD, TFIP11, EIF4B, GM2A, MOV10, ENOSF1, HNRNPA1, TRAPPC1, RAB11A, TXLNA, TPST2, SLC2A6, KIF3B, LSM6, ZNF451, VDAC1, TMX2, PARL, NDRG1, ZNF141, RBPJ, ZFAND6, TMEM216, PARP2, ZNF875, LTBP1, CD2AP, TM9SF2, RAB5C, CHD4, MYO1C, CNN3, TRIM35, POGZ, APRT, RHOT2, OGFR, TEX10, FNIP1, GULP1, ODF2L, SUPT16H, RCN3, PRPS2, ACAA2, IKBIP, LYPD6, MORF4L1, YWHAE, TIMP1, TAF2, LGR4, FAM131A, CLPX, RBM38, XYLT2, PXDN, TRAM2, NFE2L1, TPM3, SLC25A5, KEAP1, PDLIM1, FASTK, FN3KRP, PRC1, RNF168, PSMB6, PAIP1, H4C4, APP, SLC7A11, KLHL7, TMEM39A, ZNF672, DYNLL2, TEX30, GFOD2, ENOPH1, KLF4, ATP5PF, BMP2K, IK, NSMAF, HGS, ROCK2, MFHAS1, DCAF7, HDAC9, GRK2, SKAP2, PEBP1, RUVBL2, ACTB, NPR3, DDX31, NFIX, SRPRB, CAPN2, AAMDC, SLC25A17, CIB1, CSTF3, CDK14, ACOT9, UBL3, POLR1B, PRR13, WDR43, VCP, APLP2, CSNK1E, SMARCC1, TRAF7, VGLL3, FRYL, MSMO1, MYO5B, ADAP1, HNRNPA0, MRPL19, NET1, ANXA7, CNPY3, EAF1, PIP4P1, SPIN4, RHOA, HPS6, ADAM17, ATP13A3, USO1, TCEAL9, NUP98, SSR3, SDCBP, RAMAC, AMD1, VMP1, PDE4D, MED17, TTC5, TRIM56, FHOD1, HS2ST1, COPZ2, LSM5, WARS1, DBNL, SUMF2, SCAMP4, C6orf132, NAA10, TMED7, ITM2B, HEATR1, SOAT1, ICAM1, NDUFA7, RNGTT, PDIA5, ADAM10, ITPR1, NUSAP1, IMPDH1, ADSS2, HNRNPF, NDUFB11, EDF1, ATXN1L, SCML1, IER5, FNTA, PFKFB3, RAC1, STIP1, RABGGTB, TUFT1, EXO1, ANO6, BSDC1, CAPZB, SLC52A2, E2F1, ZBTB2, EIF2AK3, DYNC1LI1, ZNF638, CARHSP1, SMC4, CHRAC1, FAM89A, KLF11, GCN1, SLC3A2, ZNF28, DENND6A, SHCBP1, CLIC1, RFC2, PLPP1, RAB38, YWHAZ, DKC1, FSTL1, HSPA9, GYS1, PGM1, SCD5, NDUFA10, RPAIN, MRM2, ACSF2, DTX3L, CKAP2L, ARHGAP12, C2orf15, CASP4, CHORDC1, EEF1B2, SEPHS1, ELOVL5, VPS45, NDUFS8, B4GALT7, RSRC2, NASP, BTBD3, BTG2, RBM22, YTHDF1, OSBPL10, ADAR, THAP7, VPS54, IGSF3, KLF6, NOAZFP, COX4I1, NHLRC3, COXFA4, PGK1, PLIN3, RPS6, RPL13, CPSF3, PAQR4, CKB, HMGCS1, CAPRIN1, DIPK1A, SNRPA, ELP6, PCNP, DCTPP1, FKBP9, SP1, RGL2, GGCT, SLC35G2, IDI1, SKIL, LBH, NAA50, CXCL16, EFTUD2, WDR1, KYAT3, GLUL, SMAD3, RPS2, POFUT1, IMP4, CDK4, LRRC8A, E2F4, AUP1, ZNF317, LAMB3, DTL, PTPRF, SERPINB1, CD81, CD44, CAV2, CD151, IRS1, SC5D, SET, GNB1, EFNB2, DARS1, TTC32, ERLIN1, TPGS2, RPS10, RBM3, SLBP, TRIO, IFRD2, PBXIP1, CALM1, TRIB3, PHF19, KRT8, ESYT2, PAFAH1B1, ZDHHC5, RAB12, WBP11, SPTLC1, DONSON, UBE2K, RPS15, HMGCR, TMEM138, SLC9A6, ZDHHC7, MRPS21, MARVELD1, HNRNPAB, ERAP2, DDX3X, GCLC, COQ8B, EXT2, HPSE, CALU, ACTR1A, COL12A1, MRPL53, DDX10, TARBP2, SNX10, PPIE, TRA2B, PBX3, CLIP4, TP53, TMTC4, GCLM, SINHCAF, AURKA, TIAL1, INSIG1, ERCC1, ZFP64, TNFRSF10B, KIF5B, TTC7B, CERK, RPL21, CDK5RAP1, SLC25A13, PIP4K2B, MINK1, PITPNA, SAP18, MALL, LY6D, SEMA4C, ADGRG1, RAE1, SEC61G, ARCN1, RSRC1, CDC23, SMYD2, APEH, ALG10B, CCDC47, QSOX1, SLC25A37, RPL10, HSPD1, YKT6, PKM, KRT7, NCAPH, EIF4A3, NAA15, MID1IP1, NAP1L1, MIX23, NDUFA12, MRPS35, TNIP2, SFXN1, EMP1, DTNB, MED8, RPS25, ADD1, AATF, SLC4A7, PADI3, ACP1, MTA2, CBLL1, TTC17, ARL4A, RHOV, ELOVL6, FCF1, EZR, ATP8B1, EPS8, ECHDC1, CNOT12, TMEM41B, MYL12A, KIF20A, AKR1C3, VPS4B, DPF2, CDC50A, TM9SF1, LAMA3, LTBP3, PIEZO1, SUN1, VCL, PSMA2, RAB13, RNF149, VDR, CASTOR2, PSME3IP1, QDPR, LARP4, PTP4A2, EIF3E, SF1, SEC11A, ARPP19, CANT1, C18orf32, FANCL, PRRC2A, SLC35F5, POLE, PDK2, RPL4, CCNB1IP1, STRADB, ALKBH5, PRR11, DERL1, BMAL2, USP15, INPP5A, NKX3-1, CRK, COQ2, POLR2I, CXADR, H4C2, ARRB2, RAP2B, PMEPA1, SLC16A4, CHMP1B, NUCLEOLIN, UBA1, HINT3, HEATR5A, IRAK1, FBXO28, CPA4, BCAT2, CD99, SNX17, AP5M1, GTF3C6, NPLOC4, MBOAT1, MAFB, TNFRSF21, ALCAM, PPP1R12A, PLPBP, IFIT3, CSNK1G2, SLC29A1, RBMS1, SEC61A1, PEG10, GLOD4, NACC1, TCP1, FAM177A1, DUSP5, NT5DC2, ARHGAP19, GART, SLC35F2, PRKCSH, PIK3C3, SART1, HES1, RDX, ZYX, LRRC20, TMEM87A, EIF5A, MRE11, TMEM63B, ALDH3B1, CLNS1A, HECTD3, CAP1, GATA2, ABCB7, CKAP2, RPS6KA4, TXNL4A, MKNK1, FAM168B, SUV39H2, HNRNPH1, MMS19, MRPL20, UBE2C, MRPL40, AKT2, EIF1AX, MYLK3, SAMD8, SEMA3F, PBX2, RPL37, MRPL47, MRPL34, LMNB1, MAVS, LDB1, UAP1, MRPL30, FGFR1, APOL6, PAFAH1B3, LMAN2L, ZNF770, TSPAN13, MRNIP, MRPL15, OAZ1, SF3A3, CIRBP, CDCA8, MKNK2, CHMP3, OGA, MRPS11, TSEN15, DHCR24, CCNI, SACK1G, CYB5B, OSMR, TANK, CYBRD1, SLC16A3, UBB, RB1CC1, MAPKAP1, SERPINE1, ST13, STRAP, G3BP1, TMEM161A, CAST, ADGRG6, UTP4, IL18, ECH1, CDKN3, SERINC3, ZNF480, CCNQ, RHOT1, FLII, PAFAH1B2, PRXL2A, DNASE2, SCNM1, PISD, WRNIP1, ALG8, VKORC1, AKR1A1, EIF3K, F3, RNF4, SNX11, DNPEP, ZNF274, PTAFR, CLPB, CIAO2B, PFKM, CSTF2, WDR83OS, IBTK, ACLY, WASHC3, LIFR, GOT2, CCSER2, TXNRD1, FIG4, GSTM3, HOXB7, SLC20A1, PLA2G4A, SLF2, TOMM22, IMPDH2, NMRK1, RIOK3, FJX1, PCTP, ZNF83, DHFR, ATP6V0D1, GNA13, AK4, GBP2, EOLA2, TENT5A, HDHD3, COX7B, CTNND1, LAMP2, SLC16A5, CBX1, STX3, SCP2, TTLL12, COPRS, DUSP23, RANBP9, CAMK2N1, FAM3A, CNOT8, TAF13, ABCG2, GOLT1B, TMEM230, IFT74, ASAH1, GAA, MYADM, ZNF217, OSBP, CDIPT, DNAJB1, MYO1E, RAD51C, CBLC, GPRC5A, HECA, NONO, MMP14, SRSF2, TRIM6, COPS7A, CSDE1, PPT1, MOSPD1, H2BC3, SUGP1, TRMT2B, TRMT11, ATF4, ZDHHC3, CMTM4, EXOSC8, FLYWCH2, TIMM10B, EMP3, GOLGA7, AHR, NDUFA11, SOX13, RIC8A, RO60, BRIP1, DAG1, TNFAIP1, LTBR, TGFBR1, LMNB2, BTF3L4, DPM1, PSAT1, FXR1, EMC7, PMF1, CBX5, DAB2, MAPK14, HDAC1, ZFAND5, PRIM1, DDIT4, DDX6, GSKIP, NME4, ESCO2, USP37, RAB31, TMEM167B, PPIF, H4C3, IARS1, PTPRK, DUSP1, RREB1, H4C11, EPS15, TRIM65, RRP7A, IFI44, MPDU1, CREM, SS18, UGCG, VAC14, AURKAIP1, CD59, THAP12, MPV17, ID1, FZD6, NKIRAS2, GNA12, CIZ1, NAA40, DNAJB6, ARPC4, SLC37A3, CDCP1, H1-2, RPS3, PLD3, REV3L, TGOLN2, SLC2A3, PAAF1, H2AZ1, SF3B1, PQBP1, LCAT, KPNB1, GUCD1, PTRH2, RRN3, SQSTM1, PMP22, PAK2, CDKN1C, CDCA7, NPRL2, FECH, BUB1, MRPS34, CNNM4, RPS17, CDV3, PPP2R5D, SHC1, NDEL1, SLC26A2, RPL15, AP1S1, RALB, RAC3, H2BC26, GTPBP4, PGM3, LRFN4, SEC23A, LSM14A, MOB1A, INAVA, TTC9C, LRPPRC, TMEM59, SLC2A1, OPTN, TNFAIP2, GPI, JTB, YWHAQ, NXT2, FTSJ1, EHMT1, USP24, RNH1, DCBLD2, HSPA8, RAB21, CANX, SNX3, KIF1B, BZW1, PSMA7, BCCIP, ZNF616, PIH1D1, MTA1, PLK2, H3-3B, NUCB1, CTSC, IPO5, NAP1L4, ATXN10, RARG, HNRNPM, ETV4, PEX16, ANP32E, ACSL1, BID, ATP1B3, SLC12A4, VIM, ZBED4, DDX60, JUN, KDM2A, ME2, GALK1, GEMIN2, FOSL1, RAB15, C1GALT1, EIF1, WDR6, CCND1, FOXRED1, IVNS1ABP, IKBKB, SLC7A5, SUMO1, PLEC, MET, SHISA2, PSMD8, RAN, OTUD4, ITGA2, TGFBI, NDUFB10, COL5A1, LMNA, NAA20, TKT, GLRX, JOSD1, GTPBP8, AGTPBP1, TACC3, RBMS3, XIAP, GRHL2, CD276, UBR1, CDC42SE2, DST, AP2M1, SELENOT, EIF4H, TFG, TOP2B, RPS27, UGDH
